Paper: PMC12643941 (part 2 of 2)
Source: Rummagene, which extracts columns of genes from supplementary tables. Genes are given as human symbols even where the study used another organism, and not in the table's order.

Column: 41589_2025_1973_MOESM5_ESM.xlsx-Tab_1_TCR-T_Top_50-Green
Genes (50): ADAM19, CCR8, CD69, CD83, CRTAM, CRTAP, CSF2RB, CTLA4, CXCL10, EBI3, ETFB, FURIN, GRPEL1, GSN, GZMB, HSPA9, ICAM1, IL13, IL2RA, IL2RB, IL4I1, ITGA1, LAG3, MAGEB3, NME3, OAT, PHB1, RNF19B, SEMA4A, SEMA7A, SHMT2, SLAMF7, SPINT2, SYT11, TACO1, TFRC, TGM2, TIMM44, TNFRSF18, TNFRSF4, TNFRSF8, TNFRSF9, TNFSF10, TNFSF4, TRAF3, TSFM, VTN, XCL2, XIRP1, YIPF4

Column: 41589_2025_1973_MOESM5_ESM.xlsx-Tab_2_TCR-T_Bottom_40-Green
Genes (40): ADA2, APEH, BKGD, BLMH, CA6, CFP, CSTB, CTSH, CTSO, CTSZ, DNASE2, DPEP2, DPP7, ENO2, FCMR, FTH1, FTL, GIMAP4, GMPR2, HPSE, HS3ST3A1, IL7R, ITGAL, ITGB2, MTAP, MUC1, NPC2, NUDT5, PLSCR3, PPT1, PSMB3, PSMB9, PTPRC, PTPRO, RIPOR2, RNASET2, S100A4, SELPLG, SOD1, TMEM63A

Column: 41589_2025_1973_MOESM5_ESM.xlsx-Tab_3_T_cell_Top_50-Green
Genes (50): ACSL3, ALDH1A3, ALDH2, CNN3, CRTAP, CTTN, CXCL10, GALNT7, GFPT2, GPAT3, GPX8, GSN, GZMB, HSP90AB1, HSPB1, IL13RA2, JUNB, KRT18, LMNA, MAGEA4, MAGEB3, MAGEC2, MPRIP, MYH10, MYH14, MYO1C, MYO6, NES, NQO1, OAT, PCBP2, PFN2, PLEC, PPFIBP1, PPP1CC, PTGES, PTGES3, RAB13, RBFOX2, SERPINH1, SPECC1L, TGM2, TKT, TRAF3, TRAPPC2L, TUBB3, UBD, WARS1, XCL2, XIRP1

Column: 41589_2025_1973_MOESM5_ESM.xlsx-Tab_4_CAR-T_Top_50-Green
Genes (50): ACSL3, ALDH1A3, ALDH2, ASB6, ASB7, ATP5MK, CNN3, CRIP2, CSPG4, CTTN, CXCL10, EHD2, FADS3, FERMT1, FOSL1, GFPT2, GPX8, GSN, H1-0, HSPB1, IL13RA2, IRF2BPL, JUNB, KRT18, LMNA, MAGEA4, MAGEB3, MAGEC2, MPRIP, MYH10, MYH14, NES, NNMT, NQO1, OAT, PCBP2, PFN2, PTGES, PYGB, RAB13, RBFOX2, S100A13, SERPINH1, TGM2, TKT, TPM1, TUBB2A, TUBB3, UBD, WARS1

Column: 41589_2025_1973_MOESM6_ESM.xlsx-Tab_4_Golgi_Not_Surface-Gene_Name
Genes (588): A3GALT2, A4GALT, A4GNT, ACBD3, ACER2, ACER3, ACTL7A, AFTPH, AGBL4, AKAP9, ALKBH5, ALX1, ANGEL1, AP4B1, AP4E1, AP4S1, ARCN1, ARFGAP1, ARFGAP3, ARFGEF1, ARFGEF3, ARFIP1, ARFRP1, ARL1, ARL5A, ARL5B, ARL5C, ARMH3, ARV1, ATF6, ATF6B, ATL1, ATP2A1, ATR, ATRNL1, ATXN2, AZIN2, B3GALNT1, B3GALNT2, B3GALT1, B3GALT4, B3GALT5, B3GALT6, B3GALT9, B3GAT2, B3GNT2, B3GNT4, B3GNT5, B3GNT6, B3GNT7, B3GNT9, B4GALNT1, B4GALNT2, B4GALNT3, B4GALNT4, B4GALT2, B4GALT5, B4GALT6, B4GALT7, BARX2, BCL6, BCL9, BEND5, BET1, BET1L, BICD1, BIRC7, BLZF1, BPNT2, C17orf75, C1GALT1, CAMKMT, CAMSAP2, CAPN8, CASD1, CBFA2T3, CBY1, CCDC186, CCDC88B, CCDC91, CEP128, CEP57, CEP83, CEP85, CEPT1, CERKL, CERT1, CHAC1, CHEK2, CHPF, CHPF2, CHPT1, CHST1, CHST10, CHST11, CHST12, CHST13, CHST15, CHST2, CHST3, CHST4, CHST5, CHST6, CHST7, CHST8, CHSY3, CIDEB, CIMAP3, CLASP1, CLBA1, CLCC1, CLN8, CLSPN, CNIH1, CNIH4, COG1, COG2, COG4, COG5, COG6, COG7, COG8, COPB2, COPE, COPG1, COPG2, COPZ1, COPZ2, COQ6, CORO7, CRACR2B, CREB3, CREB3L1, CREB3L2, CREB3L3, CREB3L4, CSGALNACT1, CSGALNACT2, CUL7, CUX1, DACH1, DAOA, DAPK2, DCLRE1C, DDHD2, DDX31, DDX54, DENND4B, DENND5A, DHCR24, DNAAF6, DNAJC5B, DNM1L, DOP1A, DPY30, DSE, DUX4, DYM, EHF, EI24, EIPR1, ELF3, EMC8, ENTPD7, ERGIC1, ERGIC2, ERGIC3, EXT1, EXTL1, FAM114A1, FAM20B, FAM234B, FAM241A, FAM91A1, FBXW7, FBXW8, FGD3, FGD4, FGD6, FNDC3A, FUT5, FUT7, FUT9, G2E3, GABARAPL1, GABARAPL2, GAL3ST2, GAL3ST3, GALNT11, GALNT13, GALNT14, GALNT15, GALNT16, GALNT17, GALNT18, GALNT5, GALNT6, GALNT8, GALNT9, GALNTL6, GALT, GARIN1A, GARIN1B, GARIN3, GARIN4, GARIN5A, GASK1B, GBF1, GBGT1, GBP2, GBP3, GBP5, GCC2, GCNT2, GCNT4, GCNT7, GFY, GIGYF2, GIMAP1, GIMAP7, GIMAP8, GKAP1, GLCE, GLT6D1, GLT8D1, GLT8D2, GLYCTK, GNPTAB, GOLGA1, GOLGA2, GOLGA3, GOLGA5, GOLGA6A, GOLGA6B, GOLGA6C, GOLGA6D, GOLGA6L7, GOLGA8A, GOLGA8B, GOLGA8H, GOLGA8J, GOLGA8K, GOLGA8M, GOLGA8N, GOLGA8O, GOLGA8Q, GOLGA8R, GOLGA8S, GOLGA8T, GOLGB1, GOLM2, GOLPH3L, GOLT1A, GOLT1B, GORAB, GORASP1, GORASP2, GOSR1, GOSR2, GPHRA, GPHRB, GPR108, GRINA, GSAP, H1-0, HACE1, HDAC5, HEATR5A, HEATR5B, HEPACAM2, HERC1, HHAT, HOOK2, HOOK3, HS2ST1, HS3ST1, HS3ST2, HS3ST3A1, HS3ST4, HS3ST5, HS3ST6, HSPE1-MOB4, ICA1, ICA1L, IER3IP1, IPO5, JAKMIP2, JAKMIP3, KBTBD8, KDELR1, KDELR2, KDELR3, KIF1C, KLF5, KLHL20, KPNA2, LARGE2, LIMK2, LMAN1L, LMAN2L, LTAP1, MALRD1, MAMDC4, MAMLD1, MAN2A2, MANEA, MANEAL, MANSC1, MAP6D1, MAPK8, MAPK8IP3, MARCHF4, MARF1, MBTPS1, MBTPS2, MCFD2, METTL3, MGAT2, MGAT3, MGAT4B, MGAT4D, MGAT5B, MID1, MIF4GD, MMD2, MOB4, MOSPD1, MPLKIP, MPPE1, MSH6, MTMR7, MTTP, MYRF, NAA11, NAA25, NAA60, NAGPA, NAT8, NBN, NDST1, NDST2, NDST3, NDST4, NECAB3, NIPAL1, NLRP2, NLRP5, NOSIP, OBSL1, PAQR3, PARP10, PCGF5, PCSK4, PCSK7, PDE3B, PDE4DIP, PDXDC1, PEX5, PGAP2, PGAP4, PHAF1, PHTF1, PI4KB, PIDD1, PISD, PITPNB, PITPNM1, PKMYT1, PKN3, PLA2G4A, PLAGL1, PLD6, PLEKHA8, PLK3, PMF1, PNRC2, POFUT2, POFUT4, POLQ, POMGNT1, PPHLN1, PPP1R15A, PPP2R3C, PPP2R5C, PRDM2, PREPL, PRKAA2, PRKN, PRMT5, PRRC1, PSMG1, PWP1, PXYLP1, QPCTL, RAB20, RAB30, RAB33B, RAB36, RAB3IP, RAB6B, RAB6C, RAB6D, RAD23A, RBFOX1, RESP18, RETREG1, RHBDD2, RHBDF1, RIC1, RIC3, RICTOR, RMDN2, RNF115, RNF121, RNF122, RNF125, RNF175, RNF207, RNF24, RPS12, RSAD2, RTN1, SACM1L, SART1, SCAP, SCARA3, SCLY, SCOC, SCYL1, SCYL3, SEC14L1, SEC16A, SEC22B, SEC23A, SEC23IP, SELENOH, SELENOI, SELENOM, SGSM1, SH3GLB1, SH3RF1, SIX5, SLC24A5, SLC30A6, SLC30A7, SLC35A2, SLC35A3, SLC35A4, SLC35A5, SLC35B2, SLC35B3, SLC35B4, SLC35C1, SLC35D1, SLC35D2, SLC35D4, SLC35E1, SLC35E2B, SLC35E3, SLC35E4, SLC35H1, SLC38A10, SLC39A13, SLC39A7, SLC66A2, SMAD6, SPATA16, SPRING1, SRCAP, SREBF1, SREBF2, ST3GAL5, ST6GAL2, ST6GALNAC1, ST6GALNAC2, ST6GALNAC3, ST6GALNAC4, ST6GALNAC5, ST8SIA1, ST8SIA3, ST8SIA6, STH, STMN3, STMN4, STX10, STX5, SUN5, SURF1, SYBU, SYNDIG1L, SYNE1, SYNRG, SYS1, TAF11, TANGO2, TBC1D14, TBC1D20, TBC1D23, TDRD3, TENT4A, TEPSIN, TIMM50, TLCD3B, TM9SF3, TMBIM4, TMCO1, TMED2, TMED3, TMED4, TMED5, TMED6, TMED7, TMEM115, TMEM130, TMEM167A, TMEM167B, TMEM209, TMEM214, TMEM59L, TMF1, TNKS, TNKS2, TNRC6A, TPPP, TPST1, TPST2, TRAPPC10, TRAPPC11, TRAPPC12, TRAPPC2, TRAPPC2B, TRAPPC2L, TRAPPC3, TRAPPC3L, TRAPPC5, TRAPPC6A, TRAPPC6B, TRAPPC8, TRAPPC9, TRIM22, TRIM68, TRIM7, TRIP11, TRRAP, TSNAX, TTC3, UBA5, UBXN2A, UBXN2B, UGCG, UGGT2, UNC45A, UNC50, USF1, USO1, USP32, UST, VPS54, VRK1, WDR77, WHAMM, WSCD1, WSCD2, YIF1A, YIF1B, YIPF5, YIPF6, YIPF7, ZDHHC11, ZDHHC11B, ZDHHC12, ZDHHC13, ZDHHC14, ZDHHC15, ZDHHC16, ZDHHC18, ZDHHC19, ZDHHC23, ZDHHC24, ZDHHC3, ZDHHC6, ZDHHC7, ZDHHC8, ZDHHC9, ZFPL1, ZFYVE1, ZNF148, ZNF622

Column: 41589_2025_1973_MOESM6_ESM.xlsx-Tab_5_ER_Not_Surface-Gene_Name
Genes (855): A1CF, AADAC, ABCC12, ABHD12B, ABHD4, ACER1, ACER3, ACSBG2, ACSL1, AGMO, AGPAT1, AGPAT4, AGPAT5, AGR3, AHCYL2, AIFM3, ALDH3A2, ALG1, ALG10, ALG11, ALG12, ALG13, ALG14, ALG1L2, ALG2, ALG3, ALG5, ALG6, ALG8, ALG9, ALKBH1, ALOX5AP, ANGEL1, ANKRD13C, ANP32A, APEX1, ARB2A, ARCN1, ARL6IP1, ARLN, ARMC10, ARSH, ARV1, ASB11, ASPNAT, ATF6, ATF6B, ATG101, ATG14, ATG2A, ATG2B, ATG4B, ATL1, ATL2, ATL3, ATP13A1, ATP2A1, ATP2A3, AWAT1, AWAT2, AZIN2, B3GALNT2, B3GALT5, B3GLCT, BAK1, BCAP29, BCL2, BCL2L1, BCL2L10, BET1, BNIP1, BNIP3, BNIP3L, BRSK2, BSCL2, C18orf32, C19orf12, CALR3, CAMLG, CARD19, CASP12, CASQ1, CCDC47, CCDC88B, CDC14C, CDKAL1, CDS1, CDS2, CEPT1, CERKL, CERS1, CERS2, CERS3, CERS4, CERS5, CERS6, CERT1, CES1, CES2, CGRRF1, CH25H, CHERP, CHODL, CHPT1, CIDEB, CIDEC, CISD2, CLCC1, CLGN, CLN8, CLPTM1L, CNBP, CNIH1, CNIH4, CNPY1, CNPY2, CNPY3, COLGALT1, COLGALT2, COPB2, COPE, COPG1, COPG2, COPZ1, COPZ2, CPEB4, CPED1, CPT1C, CRAT, CREB3, CREB3L1, CREB3L2, CREB3L3, CREB3L4, CTAGE1, CTAGE15, CTAGE4, CTAGE6, CTAGE8, CTAGE9, CTDNEP1, CYB561D2, CYB5A, CYB5B, CYB5R2, CYB5R4, CYB5R5, CYP17A1, CYP19A1, CYP1A1, CYP1A2, CYP1B1, CYP21A2, CYP26A1, CYP26B1, CYP26C1, CYP2A13, CYP2A6, CYP2A7, CYP2B6, CYP2D6, CYP2E1, CYP2F1, CYP2R1, CYP2S1, CYP2U1, CYP39A1, CYP3A4, CYP3A43, CYP3A5, CYP3A7, CYP46A1, CYP4B1, CYP4F11, CYP4F22, CYP4F3, CYP4F8, CYP4V2, CYP4X1, CYP4Z1, CYP51A1, CYP7A1, CYP7B1, CYP8B1, DAD1, DDHD2, DDN, DDRGK1, DEGS2, DERL3, DGAT2, DGAT2L6, DHCR24, DHCR7, DHRS1, DHRS3, DHRS4, DHRS7, DHRS9, DIPK1A, DIPK1B, DIPK1C, DISP3, DNAJB12, DNAJB14, DNAJB2, DNAJC10, DNAJC14, DNAJC16, DNAJC25, DNM1L, DOLK, DOLPP1, DPAGT1, DPM1, DPM2, DPM3, DPY19L1, DPY19L3, DSE, DUS2, EBP, EBPL, EDEM1, EDEM2, EDEM3, EI24, EIF2AK3, EIF5A2, ELAVL1, ELOVL1, ELOVL2, ELOVL3, ELOVL4, ELOVL5, ELOVL6, ELOVL7, EMC1, EMC2, EMC3, EMC4, EMC6, EMC7, EMC8, EMC9, EMD, EOGT, EPHX1, EPHX3, EPM2AIP1, ERG28, ERGIC1, ERGIC2, ERGIC3, ERLEC1, ERMARD, ERMP1, ERN1, ERN2, ERO1B, ERP27, EXT1, EXTL1, FA2H, FAAH, FADS1, FADS3, FAF1, FATE1, FAXDC2, FBXO2, FBXO6, FBXW7, FDFT1, FICD, FIS1, FITM1, FITM2, FKBP10, FKBP11, FKBP14, FKBP7, FKBP8, FKBP9, FMO1, FMO2, FMO3, FMO4, FMO5, FOS, FOXRED2, FREY1, G6PC1, G6PC2, G6PC3, GABARAPL1, GABARAPL2, GBF1, GDPD1, GET1, GGCX, GIGYF2, GIMAP1, GIMAP1-GIMAP5, GIMAP2, GIMAP7, GIMAP8, GLUD1, GLYATL2, GOLGA2, GOLT1A, GOLT1B, GORASP1, GORASP2, GOSR2, GPAA1, GPAT3, GPAT4, GRAMD4, GRINA, H6PD, HACD1, HACD2, HACD4, HACE1, HACL2, HADHB, HHAT, HHATL, HMGCLL1, HMGCR, HNRNPR, HRC, HS1BP3, HSD11B1, HSD11B2, HSD17B11, HSD17B13, HSD17B2, HSD17B3, HSD17B7, HSD3B7, HTRA2, ICMT, IER3IP1, IFI27, IFIT2, IKBIP, INSIG1, INSIG2, IRAG1, ITPKB, JAGN1, JKAMP, JMJD8, JSRP1, KCNRG, KCTD17, KDELR1, KDELR2, KDELR3, KEAP1, KIF1C, KLHL14, KPNA2, KRTCAP2, LACC1, LARS1, LBR, LCLAT1, LDAF1, LDAH, LIN28A, LMAN1L, LMAN2L, LMF1, LMF2, LNPK, LPCAT3, LPCAT4, LPGAT1, LPIN3, LRIT1, LRIT3, LRRC25, LRRC59, LSG1, LSS, LTC4S, MAGEA3, MARCHF5, MARCHF6, MBOAT1, MBOAT2, MBOAT4, MBOAT7, MBTPS1, MCFD2, MEN1, MGAT4B, MGAT4D, MGST3, MIA2, MIA3, MOGAT1, MOGAT2, MOGAT3, MOSPD1, MPDU1, MPPE1, MSRB3, MTTP, MX1, MXRA7, MYORG, MYRF, MYRFL, NAT8, NBAS, NCK2, NCLN, NDUFB8, NECAB3, NFE2L1, NHLRC1, NKIRAS1, NOMO1, NOMO2, NOMO3, NPLOC4, NR3C2, NSDHL, NT5C3A, NUP210, ORMDL1, ORMDL2, OS9, OSBPL5, OSBPL8, OST4, OSTC, OTULINL, P3H4, P4HA1, P4HA2, P4HA3, P4HTM, PACS2, PAFAH2, PARP16, PCYT1A, PCYT1B, PCYT2, PDCL2, PDCL3, PDE3B, PDIA2, PDIA5, PDILT, PEDS1, PEMT, PEX16, PEX3, PGAP1, PGAP2, PGS1, PHTF1, PHTF2, PIGA, PIGC, PIGF, PIGG, PIGH, PIGK, PIGL, PIGM, PIGO, PIGP, PIGQ, PIGS, PIGT, PIGV, PIGZ, PINK1, PITPNB, PITPNM1, PKMYT1, PLA2G4A, PLIN1, PLN, PLPP7, PNLDC1, PNPLA3, PNPLA6, PNPLA7, PNPLA8, PNPT1, POFUT1, POFUT2, POGLUT1, POGLUT2, POGLUT3, POM121, POM121C, POMGNT2, POMK, POMP, POMT1, POMT2, POR, PORCN, POU2F1, PPP1R15A, PPP1R15B, PREB, PRKCSH, PRKN, PSMF1, PSMG1, PTDSS1, PTDSS2, PTGES, PTGS2, PUM3, PYURF, RAB5IF, RAB6B, RBMX2, RCN1, RCN2, RCN3, RDH10, RDH11, RDH12, RDH16, RDH5, REEP1, REEP3, REEP4, REEP5, REEP6, RESP18, RETREG1, RETREG2, RETREG3, RETSAT, RFT1, RHBDD1, RHBDF1, RIC3, RINT1, RNF103, RNF115, RNF121, RNF122, RNF139, RNF170, RNF175, RNF180, RNF185, RNF186, RNF19B, RNF26, RNFT1, RPL10, RPL10L, RPL13, RPL21, RPL27A, RPL41, RPN1, RPN2, RPS21, RPS23, RPS24, RPS6, RRBP1, RRS1, RSAD2, RTCB, RTN1, RYR3, SACM1L, SAMD8, SARAF, SBF1, SCAP, SCAPER, SCARA3, SCD, SCD5, SCP2, SCYL1, SCYL3, SDF2L1, SDR16C5, SEC11A, SEC11C, SEC16A, SEC22A, SEC22B, SEC22C, SEC23A, SEC23B, SEC23IP, SEC24A, SEC24B, SEC24C, SEC24D, SEC31A, SEC31B, SEC61A1, SEC61A2, SEC61B, SEC61G, SEC62, SEC63, SEL1L, SEL1L2, SELENOF, SELENOI, SELENOM, SELENON, SELENOT, SERP1, SERP2, SET, SEZ6L, SGPL1, SGPP2, SHISA2, SHISA3, SHISA5, SIK2, SIRT6, SLC18A1, SLC30A9, SLC35A2, SLC35B1, SLC35B4, SLC35D1, SLC35E1, SLC35H1, SLC37A1, SLC38A11, SLC39A13, SLC39A7, SLN, SMIM14, SMIM30, SOAT1, SOAT2, SPCS1, SPCS2, SPCS3, SPTLC1, SPTLC3, SPTSSA, SPTSSB, SQLE, SRD5A1, SRD5A2, SREBF1, SREBF2, SRP54, SRP72, SRXN1, SSR1, SSR2, SSR3, STEEP1, STIMATE, STT3A, STT3B, STUB1, STX5, SUCO, SUMF1, SURF1, SYNCRIP, SYNE3, TAB1, TAP1, TAP2, TBC1D20, TBL2, TBXAS1, TCL1A, TECR, TECRL, TESPA1, TEX2, TFG, TIMM50, TLCD3B, TLCD4, TM6SF2, TMCC1, TMCC2, TMCC3, TMCO1, TMED2, TMED3, TMED4, TMED5, TMED6, TMED7, TMEM106C, TMEM129, TMEM14A, TMEM151A, TMEM170A, TMEM178A, TMEM208, TMEM214, TMEM238L, TMEM247, TMEM259, TMEM260, TMEM33, TMEM38B, TMEM39A, TMEM39B, TMEM41B, TMEM64, TMEM68, TMEM86A, TMEM86B, TMF1, TMPRSS3, TMT1B, TMTC1, TMTC3, TMTC4, TMX2, TMX4, TOR1AIP2, TP53, TPD52, TPST2, TRAM1, TRAM1L1, TRAPPC12, TRAPPC2, TRAPPC2B, TRAPPC2L, TRAPPC3, TRAPPC3L, TRAPPC5, TRAPPC6A, TRAPPC6B, TRAPPC9, TREX1, TRIM13, TRIM32, TRIP11, TRIQK, TSN, TUNAR, TXNDC12, TXNRD3, UBA5, UBAC2, UBE2G2, UBE2J1, UBE2J2, UBQLN4, UBXN1, UBXN2A, UBXN2B, UBXN4, UBXN8, UCHL1, UFL1, UFM1, UFSP2, UGGT2, UGT1A10, UGT1A3, UGT1A4, UGT1A5, UGT1A6, UGT1A7, UGT1A8, UGT1A9, UGT2A1, UGT2A2, UGT2B10, UGT2B11, UGT2B15, UGT2B17, UGT2B28, UGT2B4, UGT2B7, UGT8, ULK1, USE1, USO1, USP17L1, USP17L10, USP17L11, USP17L12, USP17L13, USP17L15, USP17L17, USP17L18, USP17L19, USP17L2, USP17L20, USP17L21, USP17L22, USP17L23, USP17L3, USP17L4, USP17L5, USP17L7, USP17L8, USP19, USP25, UTP15, VKORC1, VKORC1L1, VMA12, VMA21, VRK2, WDR83OS, WHAMM, XBP1, XXYLT1, YIF1A, YIF1B, YIPF5, YIPF6, YIPF7, YTHDC2, ZDHHC11, ZDHHC11B, ZDHHC12, ZDHHC13, ZDHHC14, ZDHHC15, ZDHHC16, ZDHHC18, ZDHHC19, ZDHHC23, ZDHHC24, ZDHHC3, ZDHHC6, ZDHHC7, ZDHHC9, ZFAND2A, ZFAND2B, ZFYVE1, ZNRF4, ZW10
